Gene lists read by software from the paper's tables and supplementary files (Rummagene). Names were converted to human gene symbols, whatever the organism studied; row order is not kept.

Genes (308): ABCF2, ACACA, ACLY, ACSL3, ACTR2, ACTR3, ADCY2, ADD3, ADIPOR2, AK4, AKT1, AKT1S1, AKT2, AP2M1, ARF1, ARHGDIA, ARPC3, ARPC5L, ASNS, ATF1, ATP5MC1, ATP6V1D, AURKA, BHLHE40, BRAF, BTG2, BUB1, CAB39, CAB39L, CACYBP, CALR, CAMK4, CANX, CCNF, CCNG1, CCT6A, CDC25A, CDK1, CDK4, CDKN1B, CLTC, COPS5, CORO1A, CSNK2B, CTH, CTSC, CXCR4, CYB5B, CYP51A1, DAPP1, DDIT3, DDIT4, DDX39A, DHCR24, DHCR7, DHFR, E2F1, EBP, ECSIT, EDEM1, EEF1E1, EEF2K, EGFR, EGLN3, EIF2S2, EIF3A, EIF4A1, EIF4A2, EIF4B, EIF4E, EIF4E1B, EIF4E2, EIF4G2, EIF4G3, ELOVL5, ELOVL6, ENO1, EPRS1, ERO1A, ETF1, FADS1, FADS2, FASLG, FDXR, FGF17, FGF22, FGF6, G6PD, GAPDH, GCLC, GGA2, GLA, GLRX, GMPS, GNA14, GNGT1, GOT1, GPI, GRK2, GSK3B, GSR, GTF2H1, HIF1A, HMBS, HMGCR, HMGCS1, HPRT1, HRAS, HSP90B1, HSPA4, HSPA5, HSPA9, HSPD1, HSPE1, IDH1, IDI1, IFRD1, IGFBP5, IL2RG, IL4, INS, INSIG1, IRAK4, ITPR2, LAMTOR2, LAMTOR3, LAMTOR5, LCK, LDHA, LDLR, MAP2K3, MAP2K6, MAP3K7, MAPK1, MAPK10, MAPK3, MAPK8, MAPK9, MAPKAP1, MCM2, MCM4, MKNK2, MLLT11, MLST8, MTHFD2L, MTOR, NCK1, NFIL3, NFKBIB, NFYC, NGF, NHERF1, NIBAN1, NMT1, NOD1, NUFIP1, NUP205, P4HA1, PAK4, PDAP1, PDK1, PDK2, PDPK1, PFKL, PGF, PGK1, PGM1, PHGDH, PIK3CA, PIK3CB, PIK3CD, PIK3CG, PIK3R1, PIK3R2, PIK3R3, PIK3R5, PIKFYVE, PIN1, PITPNB, PITX2, PLA2G12A, PLCB1, PLCG1, PLK1, PLOD2, PNO1, PNP, POLR3G, PPA1, PPIA, PPM1A, PPP1CA, PPP1R15A, PPP2CA, PPP2R1B, PRKAA1, PRKAA2, PRKAB1, PRKAB2, PRKAG1, PRKAG2, PRKAG3, PRKAR2A, PRKCB, PSAT1, PSMA3, PSMA4, PSMB5, PSMC2, PSMC6, PSMD12, PSMD13, PSMD14, PSME3, PSMG1, PSPH, PTEN, PTPN11, QDPR, RAB1A, RAF1, RALB, RDH11, RHEB, RICTOR, RIPK1, RIT1, RPA1, RPN1, RPS6, RPS6KA1, RPS6KA2, RPS6KA3, RPS6KA6, RPS6KB1, RPS6KB2, RPTOR, RRAGA, RRAGB, RRAGC, RRAGD, RRM2, RRP9, SC5D, SCD, SDF2L1, SEC11A, SERP1, SERPINH1, SFN, SHMT2, SLA, SLC1A5, SLC2A1, SLC2A3, SLC37A4, SLC38A9, SLC7A11, SLC7A5, SMAD2, SORD, SQLE, SQSTM1, SRD5A1, SSR1, STARD4, STC1, STIP1, STK11, STRADA, STRADB, SYTL2, TBK1, TCEA1, TES, TFRC, THEM4, TIAM1, TM7SF2, TMEM97, TOMM40, TPI1, TRAF2, TRIB3, TSC1, TSC2, TUBA4A, TUBG1, TXNRD1, UBE2D3, UBE2N, UCHL5, UFM1, ULK1, ULK2, ULK3, UNG, USO1, VAV3, VEGFA, VEGFB, VEGFC, VEGFD, VLDLR, WARS1, XBP1, YKT6, YWHAB
Column: Table5.xlsx-MTORG-Supplementary_Table_5_Gene_list_corresponding_to_Figure_2B-_MTORG

Genes (42): AKT3, ALDOA, ATP2A2, BCAT1, CD9, CDK2, CDKN1A, CFL1, CFP, DUSP3, EIF4EBP1, EIF4G1, FGL2, FKBP1A, FKBP2, GBE1, GRB2, HK2, IFI30, IGF1, IMMT, ITGB2, LAMTOR1, LAMTOR4, LGMN, LTA4H, M6PR, ME1, MKNK1, MTHFD2, MYD88, NAMPT, NUPR1, PFN1, PRDX1, PSMC4, RAC1, SKAP2, SLC1A4, SLC6A6, STAT2, TNFRSF1A
Column: Table5.xlsx-MTORG-Unnamed_1

Genes (1362): A1CF, A2M, ABCA1, ABCC3, ABCC9, ABHD6, ABI3, ABL1, ABR, ACADS, ACER3, ACOT11, ACOX3, ACP2, ACP3, ACP5, ACSL1, ACSM5, ACTB, ACTN1, ACVR1, ACVR1B, ADA2, ADAM15, ADAM28, ADAM9, ADAMDEC1, ADAP1, ADAP2, ADGRE1, ADGRE2, ADISSP, ADORA3, ADRB1, AGPAT1, AGTRAP, AHDC1, AHR, AIF1, AIFM3, AIRIM, AKIP1, ALCAM, ALDH1A1, ALDH1B1, ALDH2, ALDH3B1, ALG3, ALOX5, ALPK1, ALS2CL, AMPD2, ANAPC2, ANKRA2, ANKRD22, ANKRD27, ANKRD29, ANKRD42, ANKRD50, ANO6, ANPEP, ANXA5, AP1B1, AP1S2, APEX2, APH1A, APLP2, APOBEC3A, APOC1, APOE, APOL4, APTX, AQP9, ARAP1, ARAP3, ARHGAP24, ARHGAP32, ARHGAP6, ARHGEF10L, ARHGEF11, ARHGEF40, ARID3A, ARL11, ARMCX6, ARPC1B, ARPC2, ARRB1, ARRB2, ARRDC1, ARRDC4, ASAH1, ASGR1, ASPH, ASRGL1, ATF5, ATG101, ATG16L2, ATOSB, ATP1B1, ATP1B3, ATP6V0A1, ATP6V0B, ATP6V1B2, AXL, B3GNT5, B3GNT7, BACH1, BAIAP2, BASP1, BATF2, BBC3, BCAR3, BCL2A1, BCL2L13, BCL6, BEAN1, BEST1, BEX1, BHLHE41, BID, BLVRA, BLVRB, BMF, BMP2K, BMS1, BRI3, BRMS1, BST1, BST2, BTK, BTN2A2, C11orf21, C17orf100, C19orf38, C1QA, C1QB, C1QC, C1orf159, C1orf162, C1orf35, C1orf54, C2, C20orf96, C3, C3AR1, C5AR1, C5AR2, C7, C8orf58, CABP4, CACUL1, CALHM6, CAMK1, CAMKK1, CAMKK2, CAMLG, CAMSAP2, CAMTA1, CAPZA2, CARD9, CASP1, CASP5, CAT, CBFA2T3, CBR1, CBY1, CCDC112, CCDC124, CCDC170, CCDC18, CCDC200, CCDC88A, CCL2, CCL3, CCL8, CCR1, CCSAP, CD14, CD163, CD163L1, CD180, CD1C, CD1D, CD1E, CD209, CD244, CD300C, CD300E, CD300LF, CD302, CD33, CD36, CD4, CD55, CD63, CD68, CD74, CD83, CD86, CD93, CDA, CDC42BPA, CDC42BPB, CDC42EP2, CDCA7L, CDCP1, CDH23, CDK2AP1, CDKN1C, CEACAM3, CEBPA, CEBPB, CEBPD, CEBPG, CERS5, CFD, CHAF1A, CHKA, CHST15, CIITA, CIMAP1B, CISD3, CKB, CLDN7, CLEC10A, CLEC12A, CLEC12B, CLEC4A, CLEC4E, CLEC5A, CLEC7A, CLHC1, CLIC2, CLIP2, CLIP4, CLMN, CLTA, CMKLR1, CMTM6, CMTM7, CMYA5, CNPY3, CNRIP1, CNTLN, COA6, COG3, COL11A2, COL18A1, COLGALT1, COMT, COPRS, COQ2, CORO1B, COTL1, COX19, COX8A, CPED1, CPM, CPNE2, CPNE4, CPNE8, CPPED1, CPQ, CPT2, CPVL, CRACDL, CREB3, CREB5, CREBL2, CREG1, CRTAP, CRX, CRYL1, CSF1R, CSF2RA, CSF2RB, CSF3R, CSK, CST3, CSTA, CSTB, CSTF2T, CTBP2, CTIF, CTNND1, CTSA, CTSB, CTSD, CTSF, CTSH, CTSL, CTSS, CTTNBP2, CTTNBP2NL, CUEDC1, CUX1, CX3CR1, CXCL12, CXCL16, CXCL2, CXCL8, CXCL9, CYBB, CYBRD1, CYFIP1, CYP1B1, CYP2C8, CYP4B1, CYREN, CYRIA, CYTH4, DAB2, DAGLA, DCBLD2, DCDC2, DCHS1, DCUN1D1, DCUN1D5, DDC, DDIAS, DECR2, DEDD2, DENND1A, DENND5A, DENND6B, DHRS3, DHRS9, DHRSX, DLD, DMAC2, DMXL2, DNAAF11, DNAAF9, DNAH11, DNPH1, DOCK4, DOCK5, DOK3, DPM3, DPYD, DPYSL2, DRAM1, DRAP1, DSC2, DSE, DST, DTNA, DUSP5, DUSP6, DYNC1LI1, E4F1, EBI3, EDA2R, EDEM3, EDN1, EFCAB11, EFNB1, EGR1, EGR3, EHD4, EID2B, EMILIN2, EMP2, ENDOG, ENG, ENPP1, ENTPD1, ENY2, EPB41L2, EPB41L3, EPHB2, EPN1, EPS8, ERCC1, EREG, ETS2, ETV3L, ETV5, EVI2B, EVI5, EVI5L, EXOC3L1, EXOG, EXT2, F13A1, FAAP20, FAAP24, FAM110B, FAM161B, FAM20A, FAM20C, FANCB, FARSB, FASN, FASTKD4, FBP1, FBRSL1, FBXL2, FBXW9, FCER1A, FCER1G, FCER2, FCF1, FCGBP, FCGR1A, FCGR2A, FCGR2B, FCGR3A, FCGR3B, FCGRT, FCHO2, FCN1, FERMT2, FEZ2, FFAR2, FGD2, FGD4, FGD6, FGR, FIBP, FILIP1L, FKBP15, FKBP1B, FLII, FLT3, FLVCR2, FMNL2, FMO4, FN1, FNIP2, FOLR2, FPGS, FPR1, FPR3, FRAT2, FRMD4A, FRMD4B, FSCN1, FTH1, FTL, FUCA1, FYB1, FZD1, FZD2, GAA, GAB2, GAL3ST4, GAPT, GAS2L1, GAS2L3, GAS6, GAS7, GASK1B, GATM, GDE1, GDI2, GGA1, GHDC, GIGYF1, GINM1, GINS2, GINS3, GIPC2, GK, GLIS3, GLUL, GM2A, GMFG, GNA15, GNAI2, GNAQ, GNB1, GNB4, GNMT, GNS, GOLIM4, GON7, GPAM, GPBAR1, GPNMB, GPR146, GPR34, GPR35, GPR82, GPRC5B, GPRC5C, GPS1, GPX1, GPX3, GPX4, GRHPR, GRINA, GRK2, GRK3, GRK4, GRN, GSN, GSTA1, GSTA2, GSTA4, GSTO1, GSTP1, GUCY1A1, GUCY1A2, GUCY1B1, H1-0, HACL2, HAVCR2, HBEGF, HCAR3, HCFC1R1, HCK, HCLS1, HDAC11, HDAC3, HDAC9, HDDC3, HES4, HFE, HGF, HHEX, HIP1, HK3, HLX, HMG20B, HMOX1, HNMT, HOMER3, HOOK3, HRH1, HS6ST1, HSBP1, HSD17B4, HSDL2, HSF2BP, HSPA1A, HSPA6, HSPB1, HSPH1, HTRA1, HYAL2, ICAM4, IDO2, IDUA, IER3, IER5L, IFI27, IFI6, IFIT3, IFITM2, IFITM3, IFNGR1, IFNGR2, IFT88, IGSF21, IGSF6, IL13RA1, IL17D, IL18, IL18BP, IL1B, IL1R1, IL1RN, IL4I1, IL6R, IMPA2, INF2, INKA1, INSR, INTS15, IRAG1, IRAK1BP1, IRAK3, IRF5, IRS2, ISG15, ITGA9, ITGAX, ITGB5, ITM2B, ITPK1, ITPKC, ITPRIPL2, ITSN1, IVD, JADE3, JAK2, JAM2, JDP2, JUP, KANK1, KANK2, KCNE1, KCNE3, KCNJ10, KCNJ14, KCNJ2, KCNJ5, KCNK6, KCNMA1, KCNMB1, KCNQ1, KCTD12, KCTD9, KIAA0513, KIAA0930, KIAA1614, KIT, KLF3, KLF4, KLHDC8B, KLHL17, KLHL5, KNDC1, KTI12, KYNU, L1TD1, LACC1, LACTB, LAIR1, LAPTM5, LDLRAD3, LEPR, LFNG, LGALS1, LGALS2, LGALS3, LGALS3BP, LGALS9, LHFPL2, LILRA1, LILRA2, LILRA3, LILRA5, LILRA6, LILRB1, LILRB2, LILRB3, LILRB4, LIMS1, LIN7B, LIPA, LMAN2L, LMNA, LMO2, LOXL3, LPAR6, LPCAT2, LPL, LRMDA, LRP1, LRRC25, LRRC40, LRRC43, LRRC59, LRRFIP1, LRRK1, LRRK2, LST1, LTBR, LY6G5C, LY86, LY96, LYN, LYNX1, LYPD2, LYST, LYVE1, LYZ, MACIR, MACROH2A1, MACROH2A2, MAD2L2, MAF, MAFB, MAFG, MAMDC2, MAML3, MAN2C1, MAP3K11, MAPK7, MAPKAPK3, MAPKAPK5, MAPT, MARCKS, MARCO, MARVELD1, MCCC1, MCOLN1, MCOLN3, MCTP1, MCU, ME2, MEF2A, MEF2C, MEFV, MERTK, METRNL, MFSD1, MGAT1, MGLL, MGST1, MGST2, MICAL2, MID1IP1, MIDN, MILR1, MITF, MMP19, MMP2, MMP9, MNDA, MOB3B, MORF4L2, MPEG1, MPI, MPP1, MPST, MRAS, MRC1, MRPL28, MRPL40, MRPL52, MRPL55, MRPS9, MS4A14, MS4A4A, MS4A6A, MS4A7, MSR1, MSRB1, MSRB2, MT2A, MTCL2, MTF1, MTFMT, MTMR11, MTSS1, MX2, MXI1, MYB, MYCL, MYO1F, MYOF, NAA20, NAA38, NAAA, NAALADL2, NADK, NAGA, NAGK, NANOS3, NANS, NAP1L1, NAV1, NBPF10, NBPF14, NBPF9, NCAPG2, NCF2, NCKAP1L, NCKAP5L, NCMAP, NCOR2, NDRG2, NDUFA11, NDUFS4, NDUFV3, NECTIN1, NEK3, NELFE, NEU1, NEURL1, NFAM1, NFKBIA, NFKBIZ, NICOL1, NID1, NINJ1, NINJ2, NLK, NLN, NLRC4, NLRP3, NME7, NOTCH2, NOXA1, NPC2, NPHP4, NPL, NPM1, NPTN, NR1H3, NR2F2, NR4A1, NRGN, NRIP1, NRP1, NRP2, NSDHL, NSUN6, NT5DC4, NTAN1, NUDT16, NUDT2, NUDT22, NUDT3, NUDT8, NUMB, NUP188, OAS1, OAS3, OAZ1, OAZ2, ODR4, OGFRL1, OLFML2B, OLFML3, OLR1, OPLAH, OPN3, OPRL1, OR52K2, OS9, OSBPL11, OSBPL1A, OSCAR, OTUD1, P2RX1, P2RX7, P2RY13, P2RY2, P2RY6, P3H2, PACSIN2, PAK1, PALD1, PAOX, PAPSS2, PARVB, PARVG, PCDH12, PCSK1, PCYT2, PDGFB, PDGFC, PDK4, PDLIM5, PEA15, PELI3, PER3, PEX16, PFKFB4, PGD, PGM5, PHAF1, PHC2, PICALM, PID1, PIK3AP1, PIK3C2A, PILRA, PINLYP, PKD1L3, PKIB, PLA2G15, PLA2G4C, PLA2G7, PLAGL2, PLAU, PLAUR, PLBD1, PLCB2, PLD1, PLD3, PLD4, PLEC, PLEKHM2, PLEKHO1, PLEKHO2, PLIN3, PLK2, PLK3, PLOD3, PLTP, PLXDC2, PLXNB2, PLXNC1, PLXND1, PMP22, PNPLA6, PNPLA7, POLE3, POLR2I, POMGNT1, POMGNT2, POU2F2, PPARGC1B, PPCS, PPFIA3, PPIL3, PPM1D, PPM1J, PPM1N, PPP1R11, PPP1R14B, PPP1R17, PPP1R3B, PPT1, PRAM1, PRCP, PREP, PRKACA, PRKCD, PRMT2IP, PROCR, PROS1, PRR11, PRSS12, PRXL2B, PSAP, PSEN1, PSTPIP2, PTAFR, PTGES, PTGIR, PTGS1, PTGS2, PTMS, PTPN6, PTPRO, PTRHD1, PTTG1IP, PUSL1, PYCARD, PYGL, QKI, QPCT, QSER1, QSOX1, RAB10, RAB13, RAB31, RAB32, RABGAP1, RABL6, RAD23A, RAD52, RAI14, RALGAPA2, RALGPS1, RAP1GAP2, RAP2A, RAPH1, RARA, RASAL2, RASGEF1B, RASGRP4, RASSF4, RB1, RBBP5, RBM47, RBM48, RBP7, RCHY1, RCN3, RELT, RENBP, RERE, RETN, RFESD, RGL1, RGS12, RGS18, RGS19, RGS2, RHOA, RHOB, RHOBTB1, RHOC, RHOG, RILP, RIN2, RLIM, RNASE1, RNASE6, RNASET2, RNF112, RNF13, RNF130, RNF135, RNF144B, RNF149, RNF217, RNF25, RNH1, RPGR, RPP25, RPUSD1, RRAS, RRM1, RRM2B, RRP12, RSU1, RTL5, RTN1, RTN3, RTN4, RUVBL1, RXRA, RYR1, S100A10, S100A11, S100A4, S100A6, S100A8, S100A9, S100Z, SAMHD1, SAR1B, SASH1, SAT1, SBF2, SCARB2, SCIMP, SCML1, SCN1B, SCPEP1, SCRN1, SDC3, SDCBP, SECTM1, SELENOP, SEMA3A, SEMA3C, SERAC1, SERF2, SERPINA1, SERPINF1, SERPINF2, SERPING1, SFXN2, SGK1, SH2B2, SH2B3, SH2D3C, SH3BGRL, SH3BP2, SH3BP4, SH3TC1, SHTN1, SIDT2, SIGLEC1, SIGLEC10, SIGLEC11, SIGLEC14, SIGLEC7, SIGLEC9, SIGMAR1, SIPA1L2, SIRPA, SIRPB1, SIRPB2, SIRT5, SKIC8, SLAMF8, SLC11A1, SLC11A2, SLC12A5, SLC12A7, SLC12A9, SLC15A3, SLC16A3, SLC16A5, SLC1A3, SLC24A4, SLC25A51, SLC26A6, SLC29A1, SLC2A11, SLC2A6, SLC2A8, SLC31A1, SLC31A2, SLC36A1, SLC38A6, SLC40A1, SLC43A2, SLC43A3, SLC45A4, SLC4A8, SLC6A12, SLC7A7, SLC7A8, SLC8A1, SLCO2B1, SLCO6A1, SLFN11, SLIT3, SLITRK4, SMAD1, SMCO4, SMPDL3A, SMYD4, SNAP23, SNX27, SNX6, SNX7, SNX8, SNX9, SOCS6, SOD2, SORBS3, SORT1, SOWAHD, SOX4, SP1, SPARC, SPATA33, SPATA6, SPATS2L, SPECC1, SPI1, SPIC, SPN, SPP1, SPR, SPRED1, SPTLC3, SPTSSB, SPX, SRC, SREBF2, SRGAP1, SRGAP2, SRGN, SRM, SS18L2, SSH3, ST14, ST3GAL6, STAB1, STAC3, STAM, STARD13, STK38L, STON2, STX10, STX7, STXBP2, SUCNR1, SUGP1, SULT1A1, SURF1, SV2C, SVIL, SWAP70, SYK, SYNDIG1L, SYNGR2, SYT17, TAB1, TAGLN, TASL, TATDN3, TAX1BP3, TBC1D12, TBC1D8, TBL2, TBPL2, TBXAS1, TCEAL8, TCF4, TCF7L2, TDRD12, TEF, TENT5A, TEP1, TESC, TEX264, TFAP2A, TFDP1, TFEC, TGFB1, TGFB2, TGFBI, THAP2, THBD, THEMIS2, THNSL2, TIMP1, TIMP2, TIPE2, TK1, TK2, TKT, TLN1, TLR1, TLR2, TLR4, TLR5, TLR7, TLR8, TMED8, TMEM106A, TMEM11, TMEM127, TMEM144, TMEM164, TMEM170B, TMEM176A, TMEM176B, TMEM182, TMEM201, TMEM219, TMEM255A, TMEM33, TMEM39B, TMEM51, TMEM69, TMEM86A, TMLHE, TMSB10, TMSB4X, TMT1A, TMT1B, TMTC1, TNFAIP2, TNFRSF1B, TNFRSF8, TNFSF10, TNFSF13B, TNFSF15, TNN, TNS1, TNS2, TNS3, TOLLIP, TOR2A, TOR4A, TPCN1, TPD52L2, TPP1, TPPP3, TRAF3, TRAF6, TRAM2, TRAPPC13, TREM1, TREM2, TRIB1, TRIM41, TRIM45, TRIM47, TRIM8, TRIO, TRIP10, TRIP6, TRMT1, TRPM2, TSPAN15, TSPAN4, TSPO, TTC22, TTC32, TTC7B, TTYH2, TTYH3, TUBA1B, TUBB6, TYK2, TYMP, TYMS, TYROBP, UBXN8, UGGT2, UNC119, UNC45B, UNC5B, UNC93B1, USF2, VAMP8, VASH1, VASP, VCAM1, VCAN, VCL, VENTX, VMO1, VNN1, VPS16, VPS18, VPS26C, VPS29, VPS37C, VSIG10, VSIG4, VSIR, WARS1, WASHC2C, WDCP, WDFY3, WDFY4, WDHD1, WDR17, WDR19, WDR81, WLS, WSB1, WWC2, XPO7, YBX1, YBX3, YPEL2, YWHAG, YWHAH, ZBTB10, ZBTB7A, ZBTB7C, ZBTB8B, ZC3H14, ZCCHC14, ZEB2, ZFAND5, ZFHX3, ZFYVE19, ZFYVE27, ZKSCAN3, ZMYM1, ZMYND15, ZNF106, ZNF124, ZNF169, ZNF185, ZNF213, ZNF304, ZNF333, ZNF343, ZNF385A, ZNF45, ZNF467, ZNF500, ZNF503, ZNF516, ZNF524, ZNF546, ZNF554, ZNF570, ZNF618, ZNF625, ZNF629, ZNF670, ZNF7, ZNF703, ZNF710, ZNF746, ZNF773, ZNG1A, ZPR1, ZSCAN20, ZSCAN32, ZYX
Column: Table5.xlsx-MTORG-Unnamed_2

Genes (707): ABL2, ACBD5, ACER2, ADRA1A, ADRB2, AGFG1, AKT1, AKT1S1, AKT2, ALPI, ALPL, AMBRA1, AP1AR, AP1G1, AP1G2, AP1M1, AP1M2, AP1S1, AP1S3, AP2A1, AP2A2, AP2B1, AP2M1, AP2S1, APOL1, ARF6, ARHGAP26, ARID5B, ARL13B, ARL2, ARNT, ARSA, ARSB, ATAD3A, ATF4, ATF6, ATG10, ATG101, ATG12, ATG13, ATG14, ATG16L1, ATG2A, ATG2B, ATG3, ATG4A, ATG4B, ATG4C, ATG4D, ATG5, ATG7, ATG9A, ATG9B, ATIC, ATM, ATP13A2, ATP6V0A2, ATP6V0C, ATP6V0D1, ATP6V0D2, ATP6V0E1, ATP6V0E2, ATP6V1A, ATP6V1B1, ATP6V1C1, ATP6V1C2, ATP6V1D, ATP6V1E1, ATP6V1E2, ATP6V1G1, ATP6V1G2, ATP6V1H, AUP1, BAD, BAG1, BAG3, BAK1, BAX, BCL2, BCL2L1, BCL2L11, BCR, BDNF, BECN1, BECN2, BIRC5, BIRC6, BNIP1, BNIP3, BNIP3L, BOK, C9orf72, CALCOCO2, CANX, CAPN1, CAPN10, CAPN11, CAPN12, CAPN13, CAPN14, CAPN2, CAPN3, CAPN5, CAPN6, CAPN7, CAPN8, CAPN9, CAPNS1, CAPNS2, CASP3, CASP4, CASP8, CBL, CCR2, CD46, CD80, CDC37, CDK5, CDK5R1, CDKN1B, CDKN2A, CEP55, CETN1, CFLAR, CFTR, CHMP2A, CHMP2B, CHMP3, CHMP4A, CHMP4B, CHMP4C, CHMP6, CHMP7, CHUK, CIC, CISD2, CLEC16A, CLN3, CLTB, CLTC, CLU, CPTP, CSNK2A1, CSNK2A2, CSNK2B, CTSL, CTSV, CTTN, CX3CL1, CXCR4, DAP, DAPK1, DAPK2, DAPK3, DAPL1, DCN, DDIT3, DDIT4, DDRGK1, DEPDC5, DEPP1, DEPTOR, DIRAS3, DISC1, DLC1, DNAJB1, DNAJB9, DNM1, DNM1L, DNM2, DNM3, DRAM2, DYNC1H1, DYNC1I1, DYNC1I2, DYNC1LI2, DYNLL1, DYNLL2, E2F1, EDEM1, EEF1A1, EEF1A2, EEF2, EEF2K, EGFR, EI24, EIF2AK1, EIF2AK2, EIF2AK3, EIF2AK4, EIF2S1, EIF4E, EIF4EBP2, EIF4EBP3, EIF4G2, ELAPOR1, EP300, EPAS1, EPG5, EPM2A, ERBB2, ERCC4, ERN1, ERO1A, EVA1A, EXOC1, EXOC2, EXOC3, EXOC4, EXOC5, EXOC6, EXOC7, EXOC8, FADD, FAS, FBXO7, FBXW7, FEZ1, FKBP8, FLCN, FOS, FOXK1, FOXK2, FOXO1, FOXO3, FUNDC1, FYCO1, FZD5, GABARAP, GABARAPL1, GABARAPL2, GAPDH, GATA4, GBA1, GBP1, GBP6, GBP7, GFAP, GLIPR2, GNAI3, GOLGA2, GOPC, GPR137, GPR137B, GPSM1, GRID1, GRID2, GSK3A, GSK3B, HARBI1, HAX1, HBB, HDAC1, HDAC5, HDAC6, HERC1, HGS, HIF1A, HMGB1, HMGN5, HRAS, HSF1, HSP90AA1, HSP90AB1, HSPA5, HSPA8, HSPB8, HTR2B, HTRA2, HTT, HUWE1, IFI16, IFNA1, IFNA10, IFNA13, IFNA14, IFNA16, IFNA17, IFNA2, IFNA21, IFNA4, IFNA5, IFNA6, IFNA7, IFNA8, IFNG, IKBKB, IKBKE, IKBKG, IL10, IL10RA, IL24, IL4, INS, IRGM, IRS1, IRS4, ITGA3, ITGA6, ITGB1, ITGB4, ITPR1, ITPR2, ITPR3, JUN, KAT5, KAT8, KDM4A, KDR, KEAP1, KIF25, KIF5B, KL, KLHL22, KLHL24, KLHL3, KRAS, LACRT, LAMP1, LAMP2, LAMP3, LAMTOR2, LAMTOR3, LAMTOR5, LARP1, LEP, LGALS8, LRSAM1, LZTS1, MAP1LC3A, MAP1LC3B, MAP1LC3B2, MAP1LC3C, MAP2K1, MAP2K2, MAP2K4, MAP2K7, MAP3K12, MAP3K14, MAP3K15, MAP3K3, MAP3K5, MAP3K6, MAP3K7, MAP4K3, MAPK1, MAPK10, MAPK14, MAPK15, MAPK3, MAPK8, MAPK8IP1, MAPK9, MAPKAP1, MBTPS2, MCL1, MET, MFN1, MFN2, MFSD8, MID2, MLST8, MT3, MTCL1, MTCL3, MTDH, MTERF3, MTM1, MTMR14, MTMR3, MTMR4, MTMR8, MTMR9, MTOR, MVB12A, MVB12B, MYC, NAF1, NBR1, NCKAP1, NCOA4, NEDD4, NFE2L2, NFKB1, NFKBIB, NFKBID, NFKBIE, NKX2-3, NLRP6, NOD1, NOD2, NPC1, NPRL2, NRAS, NRBF2, NRBP2, NRG1, NRG2, NRG3, OPA1, OPTN, ORMDL3, OSBPL7, P4HB, PAFAH1B2, PARK7, PARP1, PCNT, PDPK1, PELP1, PEX14, PEX3, PEX5, PGAM5, PHB2, PHF23, PIK3C3, PIK3CA, PIK3CB, PIK3CD, PIK3CG, PIK3R1, PIK3R2, PIK3R3, PIK3R4, PIK3R5, PIK3R6, PIM2, PINK1, PIP4K2A, PIP4K2B, PIP4K2C, PJVK, PLCG1, PLEKHF1, PLIN2, POLDIP2, PPP1R15A, PPP2CA, PPP2CB, PPP2R1A, PPP2R1B, PPP2R2B, PPP2R2C, PPP2R2D, PPP2R3A, PPP2R3B, PPP2R3C, PPP2R5A, PPP2R5B, PPP2R5C, PPP2R5D, PPP2R5E, PRKAA1, PRKAA2, PRKAB1, PRKAB2, PRKAG1, PRKAG2, PRKAG3, PRKAR1A, PRKCA, PRKCB, PRKCG, PRKCQ, PRKD1, PRKN, PRR5, PTEN, PTK6, PTPA, PTPN22, RAB11A, RAB1A, RAB24, RAB25, RAB33B, RAB39B, RAB3GAP1, RAB3GAP2, RAB5A, RAB7A, RAB8A, RAB9A, RACK1, RAF1, RALA, RALB, RASIP1, RB1CC1, RCAN1, RELA, RETREG1, RETREG3, RHBDF1, RHEB, RICTOR, RIPK1, RIPK2, RMC1, RNF152, RNF41, RNF5, ROCK1, RPS27A, RPS6KB1, RPTOR, RRAGA, RRAGB, RRAGC, RRAGD, RUBCN, RUFY4, RUNX1, SAR1A, SCFD1, SCOC, SEC22B, SESN1, SESN2, SESN3, SH3GLB1, SHC1, SIN3A, SIN3B, SIRT1, SIRT2, SLC1A5, SLC38A9, SLC3A2, SLC6A14, SLC7A5, SMCR8, SMG1, SMPD1, SMURF1, SNAP29, SNCA, SNRNP70, SNX32, SNX5, SOD1, SOS1, SOX1, SPHK1, SPNS1, SPTLC1, SPTLC2, SQSTM1, SREBF1, ST13, STAT3, STBD1, STING1, STK11, STUB1, STX17, STX8, SUPT20H, SUPT5H, SVIP, SYNPO2, TAB2, TAB3, TAX1BP1, TBC1D14, TBC1D25, TBC1D5, TBC1D7, TBK1, TECPR1, TELO2, TET3, TFEB, TICAM1, TIGAR, TLK2, TM9SF1, TMEM150A, TMEM150B, TMEM150C, TMEM39A, TMEM59, TMEM74, TOMM20, TOMM22, TOMM40, TOMM5, TOMM6, TOMM7, TOMM70, TP53, TP53INP1, TP53INP2, TP63, TP73, TPCN2, TRADD, TRAF1, TRAF2, TRAPPC1, TRAPPC10, TRAPPC2, TRAPPC3, TRAPPC4, TRAPPC5, TRAPPC6A, TRAPPC8, TRAPPC9, TRIB3, TRIM13, TRIM14, TRIM21, TRIM22, TRIM27, TRIM34, TRIM38, TRIM5, TRIM6, TRIM65, TRIM68, TRIML1, TRIML2, TSC1, TSC2, TSG101, TUBA1A, TUBA1C, TUBA3C, TUBA3D, TUBA3E, TUBA4A, TUBA4B, TUBA8, TUBAL3, TUBB1, TUBB2A, TUBB2B, TUBB3, TUBB4A, TUBB4B, TUBB8, TUBB8B, TUSC1, UBA5, UBA52, UBAP1, UBB, UBC, UBE2A, UBE2D2, UBE2D3, UBE2L3, UBE2N, UBE2V1, UBQLN1, UBQLN2, UBQLN4, UCHL1, UFC1, UFL1, UFM1, ULK1, ULK2, ULK3, USP10, USP13, USP30, USP33, USP36, UVRAG, VAMP3, VAMP7, VCP, VDAC1, VDAC2, VDAC3, VEGFA, VIM, VMA21, VMP1, VPS13C, VPS13D, VPS26A, VPS26B, VPS28, VPS33A, VPS33B, VPS35, VPS37A, VPS37B, VPS37D, VPS39, VPS41, WAC, WASHC1, WDR24, WDR41, WDR45, WDR45B, WDR6, WIPI1, WIPI2, WRN, ZC3H12A, ZFYVE1, ZMPSTE24
Column: Table5.xlsx-AutRG-Supplementary_Table_5_Gene_list_corresponding_to_Figure_2B-_AutRG

Genes (95): ABL1, AP1B1, AP1S2, ATG101, ATG16L2, ATP6V0A1, ATP6V0B, ATP6V1B2, BID, BMF, CAMKK2, CASP1, CCL2, CDKN1A, CLTA, CTSA, CTSB, CTSD, CTSL, DHRSX, DRAM1, DYNC1LI1, EIF4EBP1, EIF4G1, EPHB2, FBXL2, FEZ2, FKBP1A, FKBP1B, FTH1, FTL, GAA, GRB2, HDAC3, HGF, HMOX1, HSPB1, IFT88, INSR, IRS2, LAMTOR1, LAMTOR4, LEPR, LMNA, LRRK2, MAPT, MEFV, MTCL2, MYD88, NAMPT, NFKBIA, NFKBIZ, NLRC4, NUPR1, PAK1, PEA15, PIK3C2A, PLD1, PLIN3, PLK2, PLK3, PRKACA, PRKCD, PSAP, PYCARD, QSOX1, RAC1, RB1, RGS19, RNASE1, SERPINA1, SH3BP4, SIDT2, SNX6, SOD2, SRC, SREBF2, STX7, TEX264, TMEM39B, TNFSF10, TOLLIP, TPCN1, TRAF6, TREM2, TRIM8, TSPO, TUBA1B, TUBB6, VAMP8, VPS16, VPS37C, WDFY3, WDR81, ZKSCAN3
Column: Table5.xlsx-AutRG-Unnamed_1

Genes (1309): A1CF, A2M, ABCA1, ABCC3, ABCC9, ABHD6, ABI3, ABR, ACADS, ACER3, ACOT11, ACOX3, ACP2, ACP3, ACP5, ACSL1, ACSM5, ACTB, ACTN1, ACVR1, ACVR1B, ADA2, ADAM15, ADAM28, ADAM9, ADAMDEC1, ADAP1, ADAP2, ADGRE1, ADGRE2, ADISSP, ADORA3, ADRB1, AGPAT1, AGTRAP, AHDC1, AHR, AIF1, AIFM3, AIRIM, AKIP1, AKT3, ALCAM, ALDH1A1, ALDH1B1, ALDH2, ALDH3B1, ALDOA, ALG3, ALOX5, ALPK1, ALS2CL, AMPD2, ANAPC2, ANKRA2, ANKRD22, ANKRD27, ANKRD29, ANKRD42, ANKRD50, ANO6, ANPEP, ANXA5, APEX2, APH1A, APLP2, APOBEC3A, APOC1, APOE, APOL4, APTX, AQP9, ARAP1, ARAP3, ARHGAP24, ARHGAP32, ARHGAP6, ARHGEF10L, ARHGEF11, ARHGEF40, ARID3A, ARL11, ARMCX6, ARPC1B, ARPC2, ARRB1, ARRB2, ARRDC1, ARRDC4, ASAH1, ASGR1, ASPH, ASRGL1, ATF5, ATOSB, ATP1B1, ATP1B3, ATP2A2, AXL, B3GNT5, B3GNT7, BACH1, BAIAP2, BASP1, BATF2, BBC3, BCAR3, BCAT1, BCL2A1, BCL2L13, BCL6, BEAN1, BEST1, BEX1, BHLHE41, BLVRA, BLVRB, BMP2K, BMS1, BRI3, BRMS1, BST1, BST2, BTK, BTN2A2, C11orf21, C17orf100, C19orf38, C1QA, C1QB, C1QC, C1orf159, C1orf162, C1orf35, C1orf54, C2, C20orf96, C3, C3AR1, C5AR1, C5AR2, C7, C8orf58, CABP4, CACUL1, CALHM6, CAMK1, CAMKK1, CAMLG, CAMSAP2, CAMTA1, CAPZA2, CARD9, CASP5, CAT, CBFA2T3, CBR1, CBY1, CCDC112, CCDC124, CCDC170, CCDC18, CCDC200, CCDC88A, CCL3, CCL8, CCR1, CCSAP, CD14, CD163, CD163L1, CD180, CD1C, CD1D, CD1E, CD209, CD244, CD300C, CD300E, CD300LF, CD302, CD33, CD36, CD4, CD55, CD63, CD68, CD74, CD83, CD86, CD9, CD93, CDA, CDC42BPA, CDC42BPB, CDC42EP2, CDCA7L, CDCP1, CDH23, CDK2, CDK2AP1, CDKN1C, CEACAM3, CEBPA, CEBPB, CEBPD, CEBPG, CERS5, CFD, CFL1, CFP, CHAF1A, CHKA, CHST15, CIITA, CIMAP1B, CISD3, CKB, CLDN7, CLEC10A, CLEC12A, CLEC12B, CLEC4A, CLEC4E, CLEC5A, CLEC7A, CLHC1, CLIC2, CLIP2, CLIP4, CLMN, CMKLR1, CMTM6, CMTM7, CMYA5, CNPY3, CNRIP1, CNTLN, COA6, COG3, COL11A2, COL18A1, COLGALT1, COMT, COPRS, COQ2, CORO1B, COTL1, COX19, COX8A, CPED1, CPM, CPNE2, CPNE4, CPNE8, CPPED1, CPQ, CPT2, CPVL, CRACDL, CREB3, CREB5, CREBL2, CREG1, CRTAP, CRX, CRYL1, CSF1R, CSF2RA, CSF2RB, CSF3R, CSK, CST3, CSTA, CSTB, CSTF2T, CTBP2, CTIF, CTNND1, CTSF, CTSH, CTSS, CTTNBP2, CTTNBP2NL, CUEDC1, CUX1, CX3CR1, CXCL12, CXCL16, CXCL2, CXCL8, CXCL9, CYBB, CYBRD1, CYFIP1, CYP1B1, CYP2C8, CYP4B1, CYREN, CYRIA, CYTH4, DAB2, DAGLA, DCBLD2, DCDC2, DCHS1, DCUN1D1, DCUN1D5, DDC, DDIAS, DECR2, DEDD2, DENND1A, DENND5A, DENND6B, DHRS3, DHRS9, DLD, DMAC2, DMXL2, DNAAF11, DNAAF9, DNAH11, DNPH1, DOCK4, DOCK5, DOK3, DPM3, DPYD, DPYSL2, DRAP1, DSC2, DSE, DST, DTNA, DUSP3, DUSP5, DUSP6, E4F1, EBI3, EDA2R, EDEM3, EDN1, EFCAB11, EFNB1, EGR1, EGR3, EHD4, EID2B, EMILIN2, EMP2, ENDOG, ENG, ENPP1, ENTPD1, ENY2, EPB41L2, EPB41L3, EPN1, EPS8, ERCC1, EREG, ETS2, ETV3L, ETV5, EVI2B, EVI5, EVI5L, EXOC3L1, EXOG, EXT2, F13A1, FAAP20, FAAP24, FAM110B, FAM161B, FAM20A, FAM20C, FANCB, FARSB, FASN, FASTKD4, FBP1, FBRSL1, FBXW9, FCER1A, FCER1G, FCER2, FCF1, FCGBP, FCGR1A, FCGR2A, FCGR2B, FCGR3A, FCGR3B, FCGRT, FCHO2, FCN1, FERMT2, FFAR2, FGD2, FGD4, FGD6, FGL2, FGR, FIBP, FILIP1L, FKBP15, FKBP2, FLII, FLT3, FLVCR2, FMNL2, FMO4, FN1, FNIP2, FOLR2, FPGS, FPR1, FPR3, FRAT2, FRMD4A, FRMD4B, FSCN1, FUCA1, FYB1, FZD1, FZD2, GAB2, GAL3ST4, GAPT, GAS2L1, GAS2L3, GAS6, GAS7, GASK1B, GATM, GBE1, GDE1, GDI2, GGA1, GHDC, GIGYF1, GINM1, GINS2, GINS3, GIPC2, GK, GLIS3, GLUL, GM2A, GMFG, GNA15, GNAI2, GNAQ, GNB1, GNB4, GNMT, GNS, GOLIM4, GON7, GPAM, GPBAR1, GPNMB, GPR146, GPR34, GPR35, GPR82, GPRC5B, GPRC5C, GPS1, GPX1, GPX3, GPX4, GRHPR, GRINA, GRK2, GRK3, GRK4, GRN, GSN, GSTA1, GSTA2, GSTA4, GSTO1, GSTP1, GUCY1A1, GUCY1A2, GUCY1B1, H1-0, HACL2, HAVCR2, HBEGF, HCAR3, HCFC1R1, HCK, HCLS1, HDAC11, HDAC9, HDDC3, HES4, HFE, HHEX, HIP1, HK2, HK3, HLX, HMG20B, HNMT, HOMER3, HOOK3, HRH1, HS6ST1, HSBP1, HSD17B4, HSDL2, HSF2BP, HSPA1A, HSPA6, HSPH1, HTRA1, HYAL2, ICAM4, IDO2, IDUA, IER3, IER5L, IFI27, IFI30, IFI6, IFIT3, IFITM2, IFITM3, IFNGR1, IFNGR2, IGF1, IGSF21, IGSF6, IL13RA1, IL17D, IL18, IL18BP, IL1B, IL1R1, IL1RN, IL4I1, IL6R, IMMT, IMPA2, INF2, INKA1, INTS15, IRAG1, IRAK1BP1, IRAK3, IRF5, ISG15, ITGA9, ITGAX, ITGB2, ITGB5, ITM2B, ITPK1, ITPKC, ITPRIPL2, ITSN1, IVD, JADE3, JAK2, JAM2, JDP2, JUP, KANK1, KANK2, KCNE1, KCNE3, KCNJ10, KCNJ14, KCNJ2, KCNJ5, KCNK6, KCNMA1, KCNMB1, KCNQ1, KCTD12, KCTD9, KIAA0513, KIAA0930, KIAA1614, KIT, KLF3, KLF4, KLHDC8B, KLHL17, KLHL5, KNDC1, KTI12, KYNU, L1TD1, LACC1, LACTB, LAIR1, LAPTM5, LDLRAD3, LFNG, LGALS1, LGALS2, LGALS3, LGALS3BP, LGALS9, LGMN, LHFPL2, LILRA1, LILRA2, LILRA3, LILRA5, LILRA6, LILRB1, LILRB2, LILRB3, LILRB4, LIMS1, LIN7B, LIPA, LMAN2L, LMO2, LOXL3, LPAR6, LPCAT2, LPL, LRMDA, LRP1, LRRC25, LRRC40, LRRC43, LRRC59, LRRFIP1, LRRK1, LST1, LTA4H, LTBR, LY6G5C, LY86, LY96, LYN, LYNX1, LYPD2, LYST, LYVE1, LYZ, M6PR, MACIR, MACROH2A1, MACROH2A2, MAD2L2, MAF, MAFB, MAFG, MAMDC2, MAML3, MAN2C1, MAP3K11, MAPK7, MAPKAPK3, MAPKAPK5, MARCKS, MARCO, MARVELD1, MCCC1, MCOLN1, MCOLN3, MCTP1, MCU, ME1, ME2, MEF2A, MEF2C, MERTK, METRNL, MFSD1, MGAT1, MGLL, MGST1, MGST2, MICAL2, MID1IP1, MIDN, MILR1, MITF, MKNK1, MMP19, MMP2, MMP9, MNDA, MOB3B, MORF4L2, MPEG1, MPI, MPP1, MPST, MRAS, MRC1, MRPL28, MRPL40, MRPL52, MRPL55, MRPS9, MS4A14, MS4A4A, MS4A6A, MS4A7, MSR1, MSRB1, MSRB2, MT2A, MTF1, MTFMT, MTHFD2, MTMR11, MTSS1, MX2, MXI1, MYB, MYCL, MYO1F, MYOF, NAA20, NAA38, NAAA, NAALADL2, NADK, NAGA, NAGK, NANOS3, NANS, NAP1L1, NAV1, NBPF10, NBPF14, NBPF9, NCAPG2, NCF2, NCKAP1L, NCKAP5L, NCMAP, NCOR2, NDRG2, NDUFA11, NDUFS4, NDUFV3, NECTIN1, NEK3, NELFE, NEU1, NEURL1, NFAM1, NICOL1, NID1, NINJ1, NINJ2, NLK, NLN, NLRP3, NME7, NOTCH2, NOXA1, NPC2, NPHP4, NPL, NPM1, NPTN, NR1H3, NR2F2, NR4A1, NRGN, NRIP1, NRP1, NRP2, NSDHL, NSUN6, NT5DC4, NTAN1, NUDT16, NUDT2, NUDT22, NUDT3, NUDT8, NUMB, NUP188, OAS1, OAS3, OAZ1, OAZ2, ODR4, OGFRL1, OLFML2B, OLFML3, OLR1, OPLAH, OPN3, OPRL1, OR52K2, OS9, OSBPL11, OSBPL1A, OSCAR, OTUD1, P2RX1, P2RX7, P2RY13, P2RY2, P2RY6, P3H2, PACSIN2, PALD1, PAOX, PAPSS2, PARVB, PARVG, PCDH12, PCSK1, PCYT2, PDGFB, PDGFC, PDK4, PDLIM5, PELI3, PER3, PEX16, PFKFB4, PFN1, PGD, PGM5, PHAF1, PHC2, PICALM, PID1, PIK3AP1, PILRA, PINLYP, PKD1L3, PKIB, PLA2G15, PLA2G4C, PLA2G7, PLAGL2, PLAU, PLAUR, PLBD1, PLCB2, PLD3, PLD4, PLEC, PLEKHM2, PLEKHO1, PLEKHO2, PLOD3, PLTP, PLXDC2, PLXNB2, PLXNC1, PLXND1, PMP22, PNPLA6, PNPLA7, POLE3, POLR2I, POMGNT1, POMGNT2, POU2F2, PPARGC1B, PPCS, PPFIA3, PPIL3, PPM1D, PPM1J, PPM1N, PPP1R11, PPP1R14B, PPP1R17, PPP1R3B, PPT1, PRAM1, PRCP, PRDX1, PREP, PRMT2IP, PROCR, PROS1, PRR11, PRSS12, PRXL2B, PSEN1, PSMC4, PSTPIP2, PTAFR, PTGES, PTGIR, PTGS1, PTGS2, PTMS, PTPN6, PTPRO, PTRHD1, PTTG1IP, PUSL1, PYGL, QKI, QPCT, QSER1, RAB10, RAB13, RAB31, RAB32, RABGAP1, RABL6, RAD23A, RAD52, RAI14, RALGAPA2, RALGPS1, RAP1GAP2, RAP2A, RAPH1, RARA, RASAL2, RASGEF1B, RASGRP4, RASSF4, RBBP5, RBM47, RBM48, RBP7, RCHY1, RCN3, RELT, RENBP, RERE, RETN, RFESD, RGL1, RGS12, RGS18, RGS2, RHOA, RHOB, RHOBTB1, RHOC, RHOG, RILP, RIN2, RLIM, RNASE6, RNASET2, RNF112, RNF13, RNF130, RNF135, RNF144B, RNF149, RNF217, RNF25, RNH1, RPGR, RPP25, RPUSD1, RRAS, RRM1, RRM2B, RRP12, RSU1, RTL5, RTN1, RTN3, RTN4, RUVBL1, RXRA, RYR1, S100A10, S100A11, S100A4, S100A6, S100A8, S100A9, S100Z, SAMHD1, SAR1B, SASH1, SAT1, SBF2, SCARB2, SCIMP, SCML1, SCN1B, SCPEP1, SCRN1, SDC3, SDCBP, SECTM1, SELENOP, SEMA3A, SEMA3C, SERAC1, SERF2, SERPINF1, SERPINF2, SERPING1, SFXN2, SGK1, SH2B2, SH2B3, SH2D3C, SH3BGRL, SH3BP2, SH3TC1, SHTN1, SIGLEC1, SIGLEC10, SIGLEC11, SIGLEC14, SIGLEC7, SIGLEC9, SIGMAR1, SIPA1L2, SIRPA, SIRPB1, SIRPB2, SIRT5, SKAP2, SKIC8, SLAMF8, SLC11A1, SLC11A2, SLC12A5, SLC12A7, SLC12A9, SLC15A3, SLC16A3, SLC16A5, SLC1A3, SLC1A4, SLC24A4, SLC25A51, SLC26A6, SLC29A1, SLC2A11, SLC2A6, SLC2A8, SLC31A1, SLC31A2, SLC36A1, SLC38A6, SLC40A1, SLC43A2, SLC43A3, SLC45A4, SLC4A8, SLC6A12, SLC6A6, SLC7A7, SLC7A8, SLC8A1, SLCO2B1, SLCO6A1, SLFN11, SLIT3, SLITRK4, SMAD1, SMCO4, SMPDL3A, SMYD4, SNAP23, SNX27, SNX7, SNX8, SNX9, SOCS6, SORBS3, SORT1, SOWAHD, SOX4, SP1, SPARC, SPATA33, SPATA6, SPATS2L, SPECC1, SPI1, SPIC, SPN, SPP1, SPR, SPRED1, SPTLC3, SPTSSB, SPX, SRGAP1, SRGAP2, SRGN, SRM, SS18L2, SSH3, ST14, ST3GAL6, STAB1, STAC3, STAM, STARD13, STAT2, STK38L, STON2, STX10, STXBP2, SUCNR1, SUGP1, SULT1A1, SURF1, SV2C, SVIL, SWAP70, SYK, SYNDIG1L, SYNGR2, SYT17, TAB1, TAGLN, TASL, TATDN3, TAX1BP3, TBC1D12, TBC1D8, TBL2, TBPL2, TBXAS1, TCEAL8, TCF4, TCF7L2, TDRD12, TEF, TENT5A, TEP1, TESC, TFAP2A, TFDP1, TFEC, TGFB1, TGFB2, TGFBI, THAP2, THBD, THEMIS2, THNSL2, TIMP1, TIMP2, TIPE2, TK1, TK2, TKT, TLN1, TLR1, TLR2, TLR4, TLR5, TLR7, TLR8, TMED8, TMEM106A, TMEM11, TMEM127, TMEM144, TMEM164, TMEM170B, TMEM176A, TMEM176B, TMEM182, TMEM201, TMEM219, TMEM255A, TMEM33, TMEM51, TMEM69, TMEM86A, TMLHE, TMSB10, TMSB4X, TMT1A, TMT1B, TMTC1, TNFAIP2, TNFRSF1A, TNFRSF1B, TNFRSF8, TNFSF13B, TNFSF15, TNN, TNS1, TNS2, TNS3, TOR2A, TOR4A, TPD52L2, TPP1, TPPP3, TRAF3, TRAM2, TRAPPC13, TREM1, TRIB1, TRIM41, TRIM45, TRIM47, TRIO, TRIP10, TRIP6, TRMT1, TRPM2, TSPAN15, TSPAN4, TTC22, TTC32, TTC7B, TTYH2, TTYH3, TYK2, TYMP, TYMS, TYROBP, UBXN8, UGGT2, UNC119, UNC45B, UNC5B, UNC93B1, USF2, VASH1, VASP, VCAM1, VCAN, VCL, VENTX, VMO1, VNN1, VPS18, VPS26C, VPS29, VSIG10, VSIG4, VSIR, WARS1, WASHC2C, WDCP, WDFY4, WDHD1, WDR17, WDR19, WLS, WSB1, WWC2, XPO7, YBX1, YBX3, YPEL2, YWHAG, YWHAH, ZBTB10, ZBTB7A, ZBTB7C, ZBTB8B, ZC3H14, ZCCHC14, ZEB2, ZFAND5, ZFHX3, ZFYVE19, ZFYVE27, ZMYM1, ZMYND15, ZNF106, ZNF124, ZNF169, ZNF185, ZNF213, ZNF304, ZNF333, ZNF343, ZNF385A, ZNF45, ZNF467, ZNF500, ZNF503, ZNF516, ZNF524, ZNF546, ZNF554, ZNF570, ZNF618, ZNF625, ZNF629, ZNF670, ZNF7, ZNF703, ZNF710, ZNF746, ZNF773, ZNG1A, ZPR1, ZSCAN20, ZSCAN32, ZYX
Column: Table5.xlsx-AutRG-Unnamed_2

Paper: PMC11486652 (part 1 of 2)
